Paper: PMC4522970
Source: Rummagene, which extracts columns of genes from supplementary tables. Genes are given as human symbols even where the study used another organism, and not in the table's order.

Column: 12864_2014_7078_MOESM1_ESM.doc-0-Target
Caption: by qRT-PCR using primer (KL200F) located in the leader region (nt 9-28) and primer (KL20**1**)  Additional file 1: Table S5: Primer sequences used for qRT-PCR analysis of viral genomic RNA expression of MERS-CoV SA1 or MERS-CoV Eng1 and of gene expression changes in Calu-3 2B4 cells infected with either MERS-CoV SA1 or MERS-CoV Eng1. (DOC 36 KB)
Genes (11): NECTIN1, PML, IFNA2, RHOF, TNFAIP2, CREBBP, BCL3, IRF7, BCL6, EGR1, RPL14
